Gene lists read by software from the paper's tables and supplementary files (Rummagene). Names were converted to human gene symbols, whatever the organism studied; row order is not kept.

Genes (2170): ABCA5, ABCA6, ABCB4, ABHD14B, ABHD15, ABHD17B, ABHD3, ABI2, ABI3, ABRAXAS2, ABTB2, ACAD11, ACAD9, ACADSB, ACAP2, ACBD5, ACD, ACKR3, ACOT2, ACOT8, ACTR1B, ADARB2, ADAT2, ADGRE5, ADGRG5, ADK, ADM5, ADPGK, ADPRM, ADPRS, AEBP1, AFF1, AGMAT, AGO1, AGPS, AGRN, AHCYL1, AIM2, AIMP1, AIMP2, AKAP1, AKAP13, AKAP7, AKAP8, AKR1A1, AKR7A2, ALDH2, ALG1, ALG5, ALKBH7, ALMS1, ALS2, ALYREF, ANAPC16, ANAPC4, ANGEL1, ANGPTL6, ANKIB1, ANKLE1, ANKRD10, ANKRD17, ANKRD29, ANKRD52, ANKZF1, ANO6, ANP32A, ANXA2, ANXA2R, ANXA4, ANXA7, AP1B1, AP1M1, AP1S1, AP2A1, AP4B1, APEX2, APH1A, APOL2, APRT, APTX, AQP9, ARAP1, ARHGAP17, ARHGAP30, ARHGAP31, ARHGAP33, ARHGAP9, ARHGDIB, ARHGEF17, ARHGEF6, ARHGEF7, ARL2, ARL5B, ARL6, ARRB1, ARRDC1, ARRDC2, ARV1, ASAH1, ASF1A, ASF1B, ASPHD2, ASPM, ATAD2, ATF3, ATG101, ATG14, ATG16L2, ATG4A, ATG4C, ATG9A, ATL3, ATMIN, ATOSA, ATOX1, ATP10D, ATP11C, ATP1B1, ATP5F1A, ATP5F1E, ATP5IF1, ATP5MG, ATP5MJ, ATP5PF, ATP6V0A1, ATP6V0D1, ATP6V1C1, ATPAF1, ATPSCKMT, ATR, ATRAID, AUNIP, AUP1, AURKA, AUTS2, AZIN1, B3GALT6, B3GALT9, B3GLCT, B4GALT6, B4GAT1, BABAM1, BAG1, BANF1, BANP, BAX, BCAR1, BCAT1, BCAT2, BCCIP, BCL2L2, BCL9, BCO1, BECN1, BEND4, BEST1, BET1, BHLHE22, BIRC6, BKGD, BLCAP, BLK, BLOC1S6, BLTP1, BLTP3A, BLVRB, BMAL2, BMPR2, BMS1, BORCS6, BPGM, BPNT1, BPNT2, BPTF, BRD3OS, BRI3BP, BRIX1, BST2, BTBD2, BTBD3, BTN3A3, BUD13, BYSL, C11orf68, C12orf57, C12orf60, C19orf44, C19orf53, C1GALT1C1, C1QBP, C1QTNF6, C1orf122, C1orf174, C1orf35, C1orf52, C1orf74, C2orf69, C2orf92, C3orf18, CA2, CAB39, CABLES2, CACNB3, CAD, CALCOCO1, CALCOCO2, CALU, CAMK2D, CAMK2G, CAMKK2, CAMSAP1, CAND1, CAPN2, CARD14, CARMIL1, CASP3, CBFA2T2, CBL, CBLL1, CBX3, CBX5, CBX7, CCAR2, CCDC107, CCDC14, CCDC142, CCDC167, CCDC18, CCDC186, CCDC24, CCDC28B, CCDC85B, CCDC88B, CCDC88C, CCDC91, CCNA2, CCND1, CCND3, CCNE1, CCNF, CCNI2, CCNL1, CCR7, CCT4, CCT5, CD164, CD22, CD244, CD274, CD300A, CD320, CD37, CD38, CD40, CD52, CD55, CD79A, CD79B, CD82, CD83, CD96, CDC16, CDC25B, CDC25C, CDC42BPA, CDC42EP2, CDC42EP4, CDC42SE2, CDC45, CDC50A, CDC6, CDCA3, CDCA5, CDCA8, CDK10, CDK13, CDK17, CDK19, CDK2, CDK5R1, CDK5RAP3, CDK9, CDKN1A, CDKN2C, CDKN2D, CDKN3, CDR2, CDT1, CEMIP2, CENPO, CENPP, CENPQ, CENPV, CENPW, CENPX, CEP135, CEP152, CEP19, CEP55, CEP57, CEP63, CEP95, CERS2, CERS5, CERT1, CFAP68, CFAP73, CFAP97, CHAC2, CHD1, CHD6, CHL1, CHLSN, CHMP1A, CHMP2A, CHMP4B, CHMP5, CHSY1, CHTOP, CIAO2A, CIRBP, CIRSR, CISH, CKAP2, CKLF, CLCN7, CLDN20, CLK1, CLK4, CLN6, CLPTM1, CLSTN1, CLTA, CLTB, CLUH, CLYBL, CMPK2, CMSS1, CNBP, CNKSR3, CNN3, CNNM4, CNST, COA3, COA6, COA7, COG2, COG7, COLQ, COMMD1, COMMD10, COMMD4, COMMD8, COPE, COPG1, COPRS, COQ3, COQ8B, CORO1B, CORO6, COX14, COX20, COX4I1, COX6B1, CPAP, CPNE3, CPSF1, CPXM1, CRB2, CRB3, CREB3, CREBL2, CREBRF, CRIM1, CSE1L, CSNK1E, CSNK2A3, CSRNP1, CSTF2, CSTPP1, CTC1, CTDNEP1, CTIF, CTR9, CTTN, CUEDC2, CUL4A, CWC22, CXorf38, CYB5R3, CYB5R4, CYBC1, CYP2R1, CYP2U1, CYRIB, CYS1, CYTH4, CZIB, DALRD3, DAP3, DAZAP2, DBF4, DBNDD1, DBNL, DCAF4, DCLRE1B, DCTN1, DDB2, DDHD2, DDI2, DDX17, DDX28, DDX39A, DDX60, DDX60L, DELE1, DENND1B, DEPDC1B, DESI2, DFFA, DGAT1, DGCR8, DGKE, DHCR7, DHRS12, DHRS7B, DHX29, DHX34, DHX57, DHX58, DHX8, DIAPH1, DIAPH3, DLAT, DLGAP5, DMAC1, DMPK, DNAH1, DNAJB1, DNAJB5, DNAJC15, DNAJC18, DNAJC2, DNAJC21, DNAJC3, DNAL1, DOCK11, DOLPP1, DPAGT1, DPM1, DPM3, DPP9, DR1, DRC4, DTX3, DTYMK, DUSP10, DUSP22, DUSP3, DUT, DVL2, DYNC1LI2, DYNC2I1, DZANK1, E2F2, E4F1, EAF2, EBF1, EBI3, EBLN2, EBP, ECHDC1, ECI2, EDEM1, EDF1, EDRF1, EEF1B2, EFR3A, EGLN3, EGR3, EIF1AX, EIF1B, EIF2AK1, EIF2AK2, EIF2B3, EIF2S2, EIF3J, EIF3M, EIF4A1, EIF4G1, EIF5, EIF5B, EIF6, ELAC1, ELF1, ELF4, ELOA, ELP6, EMC2, EMC8, EMG1, EMID1, EMILIN2, EML2, EMP3, ENAM, ENDOD1, ENDOG, ENO3, ENPP5, ENSA, ENTPD4, ENTPD6, EPB41, EPB41L5, EPDR1, EPN1, EPS8, EPSTI1, ERAL1, ERCC5, ERCC6L, ERCC6L2, ERI3, ERICH5, ERLEC1, ERN1, ERO1A, ERO1B, ERP44, ESAM, ESCO1, ESCO2, ETAA1, ETFB, ETHE1, ETNK1, ETV3, ETV4, ETV6, EVI2A, EXOC8, EXOSC1, EXOSC2, EXOSC3, EXOSC4, EZH1, EZH2, F12, F13A1, F2RL3, FAABTP, FAAP20, FAF2, FAM107B, FAM114A2, FAM117A, FAM174B, FAM199X, FAM204A, FAM217B, FAM221A, FAM234A, FAM53B, FAM76A, FANCE, FANCG, FAR2, FARS2, FASTKD2, FASTKD3, FBL, FBLN5, FBN1, FBXL19, FBXO11, FBXO34, FBXO46, FBXO5, FBXO8, FBXW7, FBXW9, FCGR2B, FCHO1, FCRL5, FCRLB, FDX1, FEM1B, FEM1C, FGD2, FGD3, FGF11, FGFR1OP2, FGFR4, FGL2, FHIP2B, FHIT, FIG4, FIP1L1, FKBP3, FKBP4, FLI1, FLNA, FLNB, FMNL2, FOXK1, FOXK2, FOXRED2, FSAF1, FSCN1, FTSJ1, FUNDC1, FUOM, FUT4, FXN, FXYD2, FYTTD1, FZD1, FZD5, G6PC3, GAB1, GADD45B, GALK1, GALK2, GAN, GAPT, GAR1, GAS2, GATA3, GATAD1, GATAD2A, GATB, GATM, GBA2, GBP1, GBP3, GCC1, GCHFR, GCNT1, GDI1, GEMIN6, GEMIN8, GET3, GFPT1, GGA1, GGA3, GGCX, GGH, GHITM, GIMAP1, GINM1, GLDC, GLE1, GLRX3, GMFG, GMNN, GMPR, GMPR2, GNA15, GNAI3, GNAL, GNPNAT1, GNS, GOLGA1, GOLGB1, GOLT1B, GOPC, GP1BA, GPAA1, GPATCH8, GPBP1, GPI, GPN1, GPN2, GPR108, GPR155, GPR180, GPR65, GPR68, GRAMD1A, GRIPAP1, GRN, GRWD1, GSAP, GSN, GSPT2, GSS, GSTP1, GSTZ1, GTF2B, GTF2F2, GTF3A, GTSF1L, GUCY1B1, GYPC, H1-2, H2AC6, H2AZ2, HAAO, HACD1, HAGHL, HAPSTR1, HARS1, HASPIN, HAUS1, HAUS5, HBEGF, HBP1, HCCS, HDAC1, HDAC11, HDAC5, HDDC2, HDDC3, HEATR3, HEBP1, HEG1, HELZ2, HENMT1, HERC6, HERPUD1, HERPUD2, HES1, HES6, HEXB, HEXIM2, HEY1, HGS, HIGD2A, HINFP, HIPK1, HIVEP1, HIVEP2, HJURP, HM13, HMBS, HMCES, HMGA1, HMGB1, HMGXB4, HMMR, HNRNPA2B1, HNRNPAB, HNRNPC, HNRNPF, HNRNPH1, HNRNPH2, HNRNPUL2, HOOK1, HOXB2, HPCAL1, HPS1, HPS3, HS1BP3, HSBP1, HSD11B1L, HSD17B10, HSD17B14, HSD17B4, HSH2D, HSPA8, HSPH1, HTATSF1, HUWE1, HYLS1, IARS1, IDH2, IDH3B, IER5, IFFO1, IFFO2, IFI16, IFI44, IFI44L, IFI6, IFIH1, IFIT2, IFIT3, IFIT5, IFT20, IGHMBP2, IGIP, IKZF1, IKZF3, IL10RA, IL10RB, IL15, IL15RA, IL1R1, IL1RAP, IL2RB, ILF3, ILRUN, IMP4, IMPDH1, INCENP, INKA2, INPP5A, INPP5B, INPP5E, INSR, INTS13, INTS14, IQCC, IQCK, IQUB, IRAK2, IRAK4, IRF2BP2, IRF2BPL, IRF3, IRF8, IRS1, ISOC1, ISOC2, ISYNA1, ITFG2, ITGAE, ITGAL, ITM2A, ITPA, ITPR2, ITPRID2, ITPRIP, IZUMO4, JDP2, JMJD7-PLA2G4B, JMY, KAT2A, KAT6A, KAT6B, KAT8, KATNBL1, KBTBD8, KCNIP4, KCNK5, KCNK6, KCNN4, KCNQ5, KCTD21, KCTD5, KCTD9, KDM2B, KDM4B, KDM6A, KDM6B, KDSR, KIAA0232, KIAA0513, KIAA1217, KIF11, KIF18A, KIF18B, KIF1C, KIF2C, KIF4A, KIF5B, KIN, KLF10, KLF6, KLHDC3, KLHL17, KLHL24, KLHL36, KMT2C, KMT2E, KRCC1, KRIT1, KYAT1, KYAT3, KYNU, L3HYPDH, L3MBTL4, LAMP2, LAMTOR1, LAMTOR2, LAMTOR3, LAMTOR4, LAMTOR5, LANCL2, LAP3, LAPTM5, LASP1, LAT2, LAX1, LCLAT1, LDB1, LDLRAD2, LETMD1, LGALS9, LGALSL, LIG1, LIG3, LIN54, LIN7A, LITAF, LMTK2, LMTK3, LNPEP, LNX2, LONP1, LPAR2, LPAR6, LRCH1, LRFN1, LRP2BP, LRP8, LRRC20, LRRC3, LRRC40, LRRC47, LRRC4B, LRRC51, LRRC61, LRRC69, LRRC75B, LRRC8A, LRSAM1, LSM10, LSM3, LSM4, LSM5, LSM6, LSM8, LTB4R, LTN1, LY86, LYAR, LYPD5, LYRM4, LYRM7, LYSMD2, LYSMD3, MACIR, MACO1, MAD1L1, MAD2L1BP, MAD2L2, MADD, MALT1, MAN1A1, MANF, MAP1S, MAP2K2, MAP3K1, MAP3K13, MAP3K2, MAP3K20, MAPK1IP1L, MARCHF9, MARCKSL1, MARK3, MARS2, MAST3, MASTL, MATN1, MAVS, MBD2, MBLAC1, MBNL2, MBTPS2, MCEE, MCM10, MCM3, MCM4, MCM7, MCMBP, MCOLN1, MCOLN2, MCTP2, MCU, MDFIC, MDGA1, MEA1, MECR, MED10, MED21, MED23, MED7, MEF2A, MEGF8, MEGF9, METTL13, METTL22, METTL23, METTL4, MEX3C, MFAP1, MFHAS1, MFN2, MFSD8, MGAT3, MGRN1, MICAL1, MID1IP1, MIF4GD, MIGA2, MINAR1, MINK1, MINPP1, MIPEP, MIS18A, MISFA, MKNK2, MLEC, MLF2, MLST8, MLX, MMAB, MMD, MMGT1, MMP15, MNAT1, MND1, MNX1, MOB2, MOB3A, MOGS, MON1B, MON2, MORF4L1, MPHOSPH10, MPP7, MRFAP1L1, MRFAP1L2, MRM2, MRM3, MRPL11, MRPL13, MRPL14, MRPL15, MRPL16, MRPL17, MRPL20, MRPL21, MRPL24, MRPL3, MRPL34, MRPL35, MRPL37, MRPL40, MRPL46, MRPL58, MRPS12, MRPS15, MRPS2, MRPS31, MRPS34, MRPS6, MRPS9, MRS2, MSANTD2, MSI2, MSMO1, MSRB1, MSS51, MSX1, MTA2, MTCH2, MTDH, MTF1, MTIF2, MTLN, MTR, MTTP, MUL1, MVP, MYD88, MYH9, MYO18A, MYO6, MYO9A, N4BP2L1, NAA10, NAA35, NAA38, NAALADL1, NACC2, NAF1, NAGLU, NAIF1, NANP, NANS, NARS1, NARS2, NAT14, NAT9, NAXE, NBAS, NBDY, NCAPD2, NCAPD3, NCAPG, NCK2, NCKAP1L, NCKAP5L, NCLN, NCOA2, NCOA5, NDC80, NDUFA12, NDUFA13, NDUFA8, NDUFAF2, NDUFAF6, NDUFAF8, NDUFB1, NDUFB2, NDUFB3, NDUFS1, NDUFS5, NDUFV1, NEIL1, NEIL3, NEK11, NEK2, NEK6, NELFA, NEMP1, NENF, NET1, NEURL3, NEUROG2, NFE2L2, NFX1, NFYB, NGRN, NHLRC2, NID1, NINJ1, NIPA2, NIPSNAP3A, NKIRAS1, NKTR, NLRC3, NME1, NME3, NME9, NOA1, NOCT, NOD2, NOL3, NOL7, NOP10, NOP53, NOP9, NOPCHAP1, NOTCH1, NPHP4, NPM3, NPRL3, NR1H2, NR3C1, NRAS, NRBP1, NRDC, NSD3, NSDHL, NSMCE1, NT5E, NTAQ1, NTHL1, NUCLEOLIN, NUDCD2, NUDT1, NUDT13, NUDT15, NUDT2, NUDT22, NUDT7, NUDT9, NUFIP2, NUMB, NUP188, NUP210, NUP58, NUP85, NUP98, NUS1, NXF1, OAS2, OBI1, OGDHL, OGG1, OPA3, ORMDL2, OSBPL3, OSBPL7, OSGEP, OSTF1, OTUB1, OTUD1, OTUD3, OVGP1, OXER1, OXSM, OXTR, P2RX4, P2RY10, P3H1, PABPC1L, PABPC3, PAF1, PAFAH1B3, PAICS, PAIP2, PAK1IP1, PALS1, PAQR3, PAQR6, PARD3, PARD6G, PARL, PARP14, PARP16, PARP2, PARP3, PARPBP, PARS2, PARVB, PAWR, PAXBP1, PBRM1, PCBP2, PCED1A, PCLAF, PCMT1, PCMTD1, PCYOX1L, PDCD10, PDCD2L, PDE4B, PDE6B, PDHX, PDIA4, PDLIM1, PDP1, PDSS1, PEPD, PER1, PEX13, PEX14, PFAS, PFDN2, PGAM5, PGLS, PGM2, PGPEP1, PGRMC1, PHACTR4, PHB1, PHB2, PHC3, PHF14, PHF23, PHF6, PHIP, PHLPP1, PI4K2A, PICALM, PIGF, PIGN, PIGQ, PIGV, PIH1D1, PIK3R1, PIK3R5, PIM1, PIM2, PITPNC1, PKD1L2, PKM, PLA1A, PLAAT4, PLAGL1, PLAGL2, PLBD2, PLCD3, PLCG2, PLD1, PLEK, PLEKHB2, PLEKHG2, PLEKHG7, PLEKHH3, PLEKHM2, PLIN2, PLK1, PLSCR1, PLXNB2, PM20D2, PMAIP1, PMM2, PNMA1, PNOC, PNPLA7, PNPLA8, POFUT2, POGLUT3, POLA2, POLB, POLD1, POLD2, POLD3, POLD4, POLE2, POLH, POLR1F, POLR2D, POLR2G, POLR2I, POLR3E, POLR3F, POLR3GL, POLR3K, POMT1, POP1, POP4, POP5, POP7, POU2F2, PPFIBP2, PPIA, PPIH, PPIL1, PPM1A, PPM1B, PPM1F, PPM1G, PPP1R15B, PPP1R26, PPP1R3E, PPP2CA, PPP3CA, PPP3R1, PPP6C, PPT1, PPTC7, PQBP1, PRDM1, PRDX5, PRDX6, PRICKLE3, PRKAG2, PRMT2, PRMT3, PRMT6, PRMT9, PROCA1, PRPF18, PRPF19, PRPF38A, PRPF38B, PRPF40B, PRPSAP1, PRR11, PRR7, PRRG4, PRXL2C, PSD4, PSENEN, PSMA2, PSMA7, PSMB2, PSMB4, PSMB6, PSMB7, PSMC4, PSMC5, PSME4, PSMG3, PSPC1, PSRC1, PTAFR, PTBP2, PTBP3, PTGES2, PTK2B, PTOV1, PTPN2, PTPN6, PTRH2, PTRHD1, PURB, PUS1, PUS3, PUSL1, PWWP2A, PWWP2B, PWWP3A, PYM1, PYROXD1, QPRT, QSOX2, QTRT2, R3HDM1, RAB11FIP2, RAB11FIP4, RAB12, RAB20, RAB24, RAB30, RAB33A, RAB6A, RAB9A, RAB9B, RAD23A, RAD51, RAD54B, RAE1, RAI1, RALB, RALGAPA2, RALGPS1, RAN, RANBP2, RANBP6, RAP2A, RAPGEF2, RAPGEF5, RAPGEF6, RARS1, RASGRP1, RASSF1, RB1, RBBP5, RBBP8, RBL2, RBM14, RBM18, RBM38, RBM43, RBM5, RCBTB1, RCCD1, RCSD1, RDH10, RDH14, RELA, RELCH, RENBP, RER1, RERE, RETREG3, REXO2, RFC3, RFC4, RFESD, RFX2, RFXANK, RGCC, RGS10, RGS19, RGS5, RHBDF2, RHNO1, RHOB, RHOBTB2, RHOBTB3, RHOC, RHOQ, RHOV, RHPN1, RHPN2, RIC1, RIC8B, RIGI, RIMS3, RIOK1, RIOK3, RIPOR1, RIPPLY3, RLN1, RMC1, RMI1, RNASEH2B, RNASEK, RNASET2, RNF121, RNF122, RNF135, RNF138, RNF169, RNF187, RNF207, RNF220, RNF38, RNF44, RNF6, RNLS, RNPC3, RNPEP, RO60, ROGDI, RP9, RPA1, RPAIN, RPAP2, RPL13, RPL17-C18orf32, RPL21, RPL22, RPL27A, RPL28, RPL29, RPL32, RPL34, RPL36, RPL37, RPL37A, RPL41, RPL5, RPL6, RPP25, RPP25L, RPP38, RPS11, RPS13, RPS15, RPS24, RPS6KB2, RPS6KC1, RPS8, RPSA, RPUSD3, RRAGA, RRAS, RRM1, RRP36, RSAD2, RSRC2, RTCB, RTF2, RTL10, RTN2, RTN3, RUBCN, RUBCNL, RUNX1, RUNX3, RYBP, S100A4, S100A6, SAC3D1, SACK1D, SAMD10, SAMD4B, SAMD9, SAMD9L, SASS6, SAV1, SCAF8, SCAMP4, SCAND1, SCARB1, SCFD2, SCIMP, SCML1, SDF2, SDHAF2, SDR39U1, SEC24A, SEC24B, SEC63, SEH1L, SELENOF, SELENOI, SELENOO, SEMA4C, SEMA7A, SENP5, SENP8, SEPSECS, SEPTIN8, SERF2, SERINC1, SERINC2, SERPINB8, SERPINI1, SERTAD2, SETD1A, SETDB1, SETDB2, SFI1, SGMS2, SGPP2, SH2B1, SH2D5, SH3BP1, SH3GL1, SH3PXD2A, SH3YL1, SHARPIN, SHFL, SHISA5, SHMT1, SHOC2, SIDT1, SIDT2, SIN3B, SIRAL1, SIRAL2, SIT1, SIVA1, SKIC8, SLA2, SLAIN1, SLAMF1, SLAMF7, SLC12A2, SLC16A13, SLC16A3, SLC16A5, SLC17A9, SLC1A1, SLC25A1, SLC25A10, SLC25A11, SLC25A17, SLC25A22, SLC25A28, SLC25A39, SLC25A4, SLC25A43, SLC26A2, SLC26A6, SLC27A1, SLC27A5, SLC29A2, SLC2A6, SLC35B3, SLC35D2, SLC35E4, SLC37A1, SLC38A1, SLC38A2, SLC38A5, SLC39A3, SLC41A3, SLC44A2, SLC45A3, SLC46A3, SLC49A3, SLC49A4, SLC4A7, SLC50A1, SLC5A10, SLC5A3, SLC61A1, SLC68A1, SLC7A6, SLC9A7, SLCO5A1, SLF2, SLK, SLU7, SLX4, SMAD7, SMAD9, SMAP1, SMARCA4, SMARCE1, SMC1A, SMC2, SMCO4, SMCR8, SMIM12, SMIM13, SMIM19, SMYD3, SNAI3, SNAP29, SNAPC3, SNAPC4, SNAPC5, SNAPIN, SNF8, SNIP1, SNN, SNRK, SNRNP25, SNRNP70, SNRPA, SNRPD1, SNRPD2, SNU13, SNX10, SNX11, SNX17, SNX2, SNX24, SNX4, SNX8, SOCS4, SON, SORBS3, SORL1, SOX9, SP140, SPAG1, SPATA13, SPATA2, SPATS2L, SPCS3, SPDL1, SPDYA, SPG7, SPIN3, SPINDOC, SPINT1, SPOPL, SPRING1, SPRY1, SPRY2, SPRY4, SPRYD4, SPTLC2, SPTSSA, SREBF2, SRFBP1, SRSF5, SRSF7, SSH1, SSR1, SSRP1, ST3GAL1, ST3GAL3, ST6GAL1, ST6GALNAC6, ST8SIA5, STAMBPL1, STAP1, STAP2, STARD4, STAT2, STEAP3, STIM1, STIP1, STK10, STK36, STMN1, STOML2, STX1A, STX3, STX5, STXBP2, STXBP5, SUCLA2, SUCLG1, SUGP2, SUN1, SUPT4H1, SURF2, SURF6, SVBP, SWI5, SWT1, SYBU, SYK, SYNE3, SYNM, TACC3, TAF1A, TAF1D, TAF5, TAFAZZIN, TANK, TAOK3, TAPBPL, TAPT1, TATDN3, TAX1BP3, TBC1D10C, TBC1D17, TBC1D22B, TBC1D9, TBX19, TCIRG1, TCTA, TCTN3, TDP1, TDP2, TEFM, TENT2, TESK1, TESK2, TET3, TEX2, TEX30, TFAP2E, TFB1M, TFB2M, TFEB, TGFBR3, TGS1, THAP1, THEM6, THOC1, THRAP3, THUMPD2, THYN1, TIA1, TIAL1, TICAM1, TICRR, TIGAR, TIMELESS, TIMM10, TIMM17A, TIMM8B, TIPRL, TJAP1, TJP2, TK1, TKFC, TLCD1, TM7SF2, TM9SF2, TM9SF3, TMA16, TMC6, TMCC3, TMED5, TMED7, TMED8, TMEM109, TMEM117, TMEM123, TMEM126B, TMEM127, TMEM134, TMEM138, TMEM140, TMEM141, TMEM143, TMEM150A, TMEM167A, TMEM177, TMEM181, TMEM184C, TMEM186, TMEM209, TMEM219, TMEM245, TMEM263, TMEM267, TMEM268, TMEM38A, TMEM39A, TMEM42, TMEM43, TMEM64, TMEM68, TMEM79, TMEM80, TMEM81, TMEM86B, TMEM91, TMUB2, TMX4, TNFAIP3, TNFAIP8, TNFRSF11A, TNFRSF13B, TNFRSF17, TNFRSF9, TNFSF10, TNFSF12, TNFSF13B, TNRC6C, TOP3A, TOP6BL, TOR1A, TOR1AIP1, TP53, TP53I3, TPMT, TPRA1, TPRKB, TPST1, TPT1, TRAF4, TRAK1, TRAM2, TRANK1, TRAPPC2L, TRAPPC6A, TRAPPC8, TRDMT1, TRIAP1, TRIM13, TRIM21, TRIM22, TRIM33, TRIM38, TRIM44, TRIM46, TRIM56, TRIM65, TRIO, TRIP13, TRIP4, TRIP6, TRIT1, TRMT1, TRMT112, TRMT13, TRMT5, TRPS1, TRPV2, TRUB1, TSEN15, TSEN54, TSNAX, TSPAN33, TSPAN4, TSPO, TSPYL5, TSR1, TSR2, TSSC4, TTC1, TTC7A, TTC9, TTI1, TTK, TTYH3, TUBB4B, TUBE1, TUBG1, TUBG2, TUBGCP6, TUFM, TUG1, TUT7, TXN2, TXNDC12, TXNDC17, TXNDC5, TXNDC9, TYK2, U2AF2, U2SURP, UAP1L1, UBA52, UBA6, UBA7, UBALD1, UBAP1, UBAP2L, UBB, UBE2C, UBE2D2, UBE2D4, UBE2E2, UBE2J1, UBE2L6, UBE2T, UBE2Z, UBE3D, UBIAD1, UBL5, UBL7, UBQLN1, UBXN1, UBXN4, UEVLD, UGDH, UHMK1, UMPS, UNC119B, UNC13D, UNKL, UPF1, UPF2, UQCC5, UQCR10, UQCRB, USF2, USP14, USP15, USP16, USP25, USP32, USP6NL, USPL1, UTP11, UTP14A, UTP20, VAMP5, VASH2, VBP1, VCPIP1, VEGFA, VGLL4, VHL, VIM, VPS11, VPS13C, VPS25, VPS36, VPS41, VPS4B, VPS54, VPS72, VSTM4, VTA1, VWCE, WASHC2C, WASHC4, WASL, WBP1L, WBP4, WDR13, WDR18, WDR24, WDR4, WDR44, WDR45B, WDR53, WDR59, WDR7, WDR73, WDR86, WDR97, WDSUB1, WIPF1, WNT10A, WRNIP1, WSB1, XAF1, XPR1, XRCC2, XRCC4, XRCC5, XRN1, XYLB, XYLT1, YAE1, YIPF5, YJU2B, YKT6, YME1L1, YPEL3, YRDC, YTHDC2, YWHAB, YWHAZ, ZBED4, ZBED5, ZBED8, ZBTB11, ZBTB17, ZBTB20, ZBTB21, ZBTB33, ZBTB34, ZBTB39, ZBTB41, ZBTB42, ZBTB45, ZBTB5, ZC3H12A, ZC3H12B, ZC3H12D, ZC3H15, ZC3H18, ZC3HAV1L, ZC3HC1, ZCCHC17, ZCCHC18, ZCWPW2, ZDHHC12, ZDHHC13, ZDHHC16, ZDHHC17, ZDHHC2, ZDHHC8, ZFAND3, ZFP3, ZFP30, ZFP36L1, ZKSCAN2, ZKSCAN8, ZMAT5, ZMPSTE24, ZNF101, ZNF106, ZNF12, ZNF181, ZNF195, ZNF214, ZNF215, ZNF22, ZNF225, ZNF226, ZNF232, ZNF234, ZNF256, ZNF260, ZNF266, ZNF275, ZNF280C, ZNF280D, ZNF283, ZNF292, ZNF3, ZNF30, ZNF304, ZNF316, ZNF319, ZNF32, ZNF329, ZNF333, ZNF34, ZNF350, ZNF354C, ZNF394, ZNF404, ZNF407, ZNF418, ZNF441, ZNF444, ZNF446, ZNF507, ZNF511, ZNF518B, ZNF519, ZNF524, ZNF540, ZNF543, ZNF567, ZNF57, ZNF579, ZNF581, ZNF597, ZNF598, ZNF606, ZNF616, ZNF629, ZNF646, ZNF687, ZNF692, ZNF699, ZNF700, ZNF740, ZNF75A, ZNF75D, ZNF77, ZNF772, ZNF783, ZNF792, ZNF800, ZNF804A, ZNF827, ZNF83, ZNF830, ZNF84, ZNF865, ZNF878, ZRANB3, ZSCAN16, ZSCAN21, ZSCAN29, ZSWIM8, ZW10, ZWILCH, ZWINT, ZXDA, ZZZ3
Column: 41467_2019_13762_MOESM5_ESM.xlsx-Supplementary_Data_2-Unnamed_5
Caption: genome, while accounting for sex, age and population structure (see Methods). A total of 8,**2**  Supplementary Data 2

Genes (99): ACCS, ADAM15, ADAP1, AEBP1, AGMAT, ANKLE1, ARSA, B3GALNT1, BLK, C11orf21, C17orf75, C20orf204, CARMIL1, CCDC126, CD151, CENPK, CHI3L2, CHPT1, CHURC1, CSTB, CYP4V2, DNAAF19, DNAJC15, DNAJC21, DPYSL4, DTD1, EAF2, ERAP2, F13A1, FAM167A, FAM53A, FUT4, GNA12, GPR108, GPR63, GSTM1, IL19, IL32, INSL3, LDHC, LIAT1, METTL27, MRPL14, MXRA7, NDUFS5, NIPAL2, NME6, NMNAT3, NR2F6, NT5C3B, NUDT2, OGDHL, OXTR, PARD6G, PEX6, PHYH, PIP5K1C, PKHD1L1, PRMT7, PRPF6, RAB31, RAD51C, RBM43, RBMS2, RMI2, S1PR4, SAMD10, SEL1L3, SERPINB10, SIRAL2, SLFN5, SPRYD4, SURF1, SYNGR1, SYNGR3, TAF1B, TEF, TIMM10, TLE6, TRIM4, TRIM47, TRIT1, TYW2, UBQLNL, UGT2B17, ULK4, UROS, VLDLR, VSIR, WDR97, WDSUB1, YEATS4, ZC2HC1A, ZNF215, ZNF266, ZNF79, ZNF83, ZNF880, ZNHIT6
Column: 41467_2019_13762_MOESM5_ESM.xlsx-Supplementary_Data_2-Unnamed_9
Caption: genome, while accounting for sex, age and population structure (see Methods). A total of 8,**2**  Supplementary Data 2

Genes (32): ACCS, ADAM15, AEBP1, C11orf21, C20orf204, CCDC126, CHI3L2, DPYSL4, F13A1, FAM167A, FAM53A, FUT4, GSTM1, IL19, LDHC, LIAT1, METTL27, MXRA7, NME6, NR2F6, OGDHL, PKHD1L1, PRPF6, RBMS2, SIRAL2, SLFN5, SYNGR1, UGT2B17, ULK4, VSIR, WDR97, ZNF266
Column: 41467_2019_13762_MOESM15_ESM.xlsx-Supplementary_Data_12-Unnamed_1
Caption: set of independent geneB’s for each geneA (having 2 or more interactions; Supplementary Data **12**)  Supplementary Data 12

Genes (29): ACCS, AEBP1, C11orf21, C20orf204, CCDC126, CHI3L2, DPYSL4, F13A1, FAM167A, FAM53A, FUT4, GSTM1, IL19, LDHC, LIAT1, METTL27, MXRA7, NR2F6, OGDHL, PKHD1L1, PRPF6, RBMS2, SIRAL2, SLFN5, SYNGR1, UGT2B17, ULK4, VSIR, WDR97
Column: 41467_2019_13762_MOESM15_ESM.xlsx-Supplementary_Data_12-Unnamed_2
Caption: set of independent geneB’s for each geneA (having 2 or more interactions; Supplementary Data **12**)  Supplementary Data 12

Paper: PMC6969137 (part 11 of 11)
